Paper: PMC12244976
Gene lists read by software from the paper's tables and supplementary files (Rummagene). Names were converted to human gene symbols, whatever the organism studied; row order is not kept.

Column: oa-2-e2400098.nxml-TABLE_A1-Color
Genes (12): CCR5, CCR7, CD19, CD27, CD4, CD8A, CX3CR1, CXCR3, CXCR5, FAS, IL7R, TNFRSF8
